Paper: PMC13730822
Gene lists read by software from the paper's tables and supplementary files (Rummagene). Names were converted to human gene symbols, whatever the organism studied; row order is not kept.

Column: Supplementary_file_1.docx-0-Item
Genes (10): C12orf57 C2 C3 C4A C5 C6 C7 C9 PLAC8 SUPT20H
